Gene lists read by software from the paper's tables and supplementary files (Rummagene). Names were converted to human gene symbols, whatever the organism studied; row order is not kept.

Genes (20): PTTG1, YBX1, YWHAZ, KNTC1, DLX2, GAS7, FOXM1, GLI3, ZNF706, NFIC, ILF2, HDAC2, HMGB2, CEBPG, SIX5, TFDP1, ZBTB16, BTG2, E2F1, HOXC6
Column: v1.xml-Table_1-SYMNKI

Genes (20): HMGB2, E2F1, TFDP1, YY1, ZNF211, NCOA6, MYBL2, YWHAZ, FOXK2, GCFC2, FOXM1, SIX2, ZNF384, RBL1, ZFP36L1, MEF2C, PTTG1, RORA, MSX2, MYBL1
Column: v1.xml-Table_1-SYMWANG

Paper: PMC2740937
